Paper: PMC12799227
Source: Rummagene, which extracts columns of genes from supplementary tables. Genes are given as human symbols even where the study used another organism, and not in the table's order.

Column: cop-2026-0017-0001-549874.nxml-Table_1-Affected_gene
Genes (8): BMP4, COL11A1, COL11A2, COL2A1, COL9A1, COL9A2, COL9A3, LOXL3
